Gene lists read by software from the paper's tables and supplementary files (Rummagene). Names were converted to human gene symbols, whatever the organism studied; row order is not kept.

Genes (649): ACTB ACTL6B ACTN1 ACTN4 ADNP ADNP2 ADRB2 AEBP1 AGO2 AHR AHRR ALYREF ANKRA2 ANKRD1 ANP32A ANXA4 APBB1 APEX1 ARGLU1 ARHGAP5 ARID5B ASCC3 ASCL1 ASF1B ATAD2 ATF4 ATOH8 BACH2 BANP BATF3 BAZ2A BCAS3 BCL3 BCL6 BCL9L BCOR BEND6 BEX1 BHLHE40 BMAL2 BNC1 BNC2 BRCA1 BRCA2 BRD1 BRD8 BRF2 BRIP1 BTAF1 BTG1 C6orf89 CALCOCO1 CALR CAMK2D CAMK4 CAPN15 CASP8AP2 CBFA2T3 CBFB CBX2 CCAR2 CCDC85B CCND1 CCNT1 CDK13 CDK5R1 CDKN1C CDYL CDYL2 CEBPB CEBPD CECR2 CENPB CENPS CENPX CEP290 CHAF1B CHD4 CHD7 CHEK2 CITED4 CNOT6 CNOT8 CNOT9 COPRS CREB1 CREB3L1 CREB3L2 CREB3L4 CSRNP1 CSRNP2 CSRNP3 CTNND2 DAB2 DACH1 DCAF6 DCC DDX17 DDX5 DEAF1 DEPDC1 DHX36 DMTF1 DNAJB1 DNAJC1 DNMT1 DPF2 DPPA4 DRAP1 DUSP26 DVL2 E2F1 E2F3 E2F6 E2F7 E2F8 EBF3 EGFR EGLN2 EID3 ELF1 ELF2 ELF4 ELK3 ELL ELL2 ELOB ELOC ELP2 EN1 EN2 ENG EPAS1 EPC2 ERBB2 ERBB4 ERBIN ETS1 ETS2 ETV1 ETV4 ETV5 ETV6 EWSR1 EZH1 EZR FGF1 FGF2 FGFR1 FHL2 FHL3 FHOD1 FLI1 FLII FLNA FOSB FOSL1 FOSL2 FOXC2 FOXD1 FOXF1 FOXJ2 FOXJ3 FOXL1 FOXM1 FOXN2 FOXO3 FOXP1 GATA2 GATA6 GATAD1 GATAD2A GATAD2B GLI3 GLIS1 GLIS3 GLMP GON4L GPBP1 GPBP1L1 GPS2 GSK3B GTF2B GTF2E1 GTF2I HAND2 HBP1 HDAC10 HDAC2 HDAC7 HELLS HELZ2 HES5 HES6 HHEX HIC1 HIF1A HIVEP2 HIVEP3 HLX HMG20A HMGB3 HMOX1 HNRNPC HOXA10 HOXA3 HOXA4 HOXA5 HOXA7 HOXA9 HOXB2 HOXB3 HOXB4 HOXB5 HOXB6 HOXB7 HOXB8 HOXC5 HOXC6 HOXC8 HOXC9 HOXD8 HOXD9 HSBP1L1 HSPA1B HTATIP2 ICE1 ICE2 ILK ING1 ING4 ING5 INO80B INSM1 IRF1 IRF2BPL IRX1 IRX2 IRX3 IRX5 JDP2 JUNB KANK1 KAT2B KDM1A KDM3B KDM4B KDM5B KDM6B KLF12 KLF13 KLF16 KLF2 KLF4 KLF6 KLF7 KMT2A KMT2C KMT2E KMT5A KMT5B KMT5C KRABD5 LANCL2 LDB1 LEF1 LHX1 LHX2 LHX5 LHX9 LIMD1 LIN28A LIN28B LMCD1 LOXL2 LOXL3 LPIN1 LPXN LRIF1 LRRFIP1 LRRFIP2 LYL1 LZTS1 MAFB MAFF MAFK MAML1 MAML2 MBD2 MDM4 MEAF6 MECP2 MED12 MED17 MED18 MED25 MED30 MEF2D MEN1 MIER3 MLLT1 MLLT10 MNT MSC MSX2 MTF2 MTPN MXI1 MYBBP1A MYBL1 MYBL2 MYC MYCN MYEF2 MYO6 MYRF MYT1 N4BP2L2 NACA NCK1 NCOA1 NCOA2 NCOA6 NCOR2 NELFA NEUROD1 NFATC1 NFE2L3 NFIA NFIC NFIX NFKB1 NFKB2 NFKBIZ NFXL1 NHLH1 NHLH2 NKRF NKX3-1 NMI NONO NOTCH1 NOTCH2 NPAS2 NR1D1 NR1H2 NR2F1 NR2F2 NR3C1 NR4A2 NR6A1 NSD2 NSD3 OGT OLIG3 ONECUT1 ONECUT2 OSR1 OSR2 OTX2 PARP12 PARP14 PARP9 PAWR PAX3 PAX6 PAXIP1 PBX1 PBX2 PBX3 PCGF1 PCGF3 PCGF5 PDLIM1 PEG3 PELI1 PHF19 PHF21B PHTF1 PIAS4 PICALM PIK3R1 PIK3R2 PITX2 PKNOX1 PLAGL1 PLSCR1 PNRC2 POU2F2 POU3F1 POU3F2 POU3F3 PPARA PPARD PPARG PPRC1 PRDM2 PRDM8 PRMT8 PRNP PRRX1 PRRX2 PSIP1 PURA PYCARD RALGAPA1 RARG RAX RBBP4 RBBP5 RBBP8 RBM14 RBM15B RBMX RBPMS RCOR2 RELA RELB RFX3 RFX8 RHOA RNF111 RNF20 RORA RPAP2 RPRD1A RREB1 RSF1 RTF1 RUNX1 RUNX2 RUNX3 RXRA RXRB SACK1G SALL2 SAMD11 SATB1 SATB2 SCMH1 SCRT1 SCRT2 SERTAD2 SETBP1 SETD7 SETDB1 SETDB2 SFPQ SGF29 SGK1 SIX1 SIX3 SIX4 SIX6 SMAD1 SMAD3 SMAD6 SMAD7 SMARCA2 SMARCA4 SMARCA5 SMARCAD1 SMARCB1 SMURF2 SMYD2 SNAI2 SOX11 SOX2 SOX3 SOX4 SP100 SP110 SP140L SPEN SQSTM1 SRA1 SRCAP SREBF1 SREBF2 SRF SS18 SSBP2 ST18 STAT1 STAT6 SUPT20H SUPT3H SUPT7L SUV39H1 SUV39H2 TAF13 TAF7 TAF9 TBX1 TBX15 TBX18 TCEAL2 TCEAL5 TCF19 TCF21 TDRD3 TEAD1 TEAD2 TEAD4 TENM2 TERF2IP TFAP2A TFAP2B TFAP2C TFDP1 TFE3 TFEB TGFB1 TGFB1I1 THAP12 THAP3 THAP6 THRA TLE5 TNIP1 TNIP2 TOB1 TOP1 TOX3 TRADD TRAK2 TRIM22 TRIM24 TRIM25 TRIM33 TRIM5 TRIP13 TRIP4 TRIP6 TRPS1 TSC22D1 TSC22D2 TSC22D4 TSHZ1 TSHZ3 TTF1 TTF2 TWIST1 TWIST2 TXLNG TXN TXNIP UNCX UTP4 VEGFA VGLL3 WDTC1 WTIP WWTR1 XPA YAP1 YBX3 YEATS4 ZBED3 ZBED4 ZBED5 ZBED6 ZBTB11 ZBTB16 ZBTB17 ZBTB20 ZBTB38 ZBTB41 ZBTB44 ZBTB47 ZBTB6 ZBTB7A ZBTB7B ZBTB8A ZEB2 ZFP14 ZFP91 ZFPM1 ZFPM2 ZHX3 ZIC2 ZKSCAN5 ZKSCAN8 ZMYM5 ZNF117 ZNF12 ZNF121 ZNF205 ZNF219 ZNF22 ZNF226 ZNF234 ZNF263 ZNF280D ZNF32 ZNF347 ZNF35 ZNF362 ZNF367 ZNF385A ZNF397 ZNF408 ZNF423 ZNF426 ZNF430 ZNF438 ZNF469 ZNF480 ZNF513 ZNF516 ZNF518A ZNF521 ZNF524 ZNF526 ZNF544 ZNF561 ZNF567 ZNF569 ZNF581 ZNF587B ZNF608 ZNF620 ZNF629 ZNF646 ZNF652 ZNF664 ZNF677 ZNF688 ZNF689 ZNF7 ZNF703 ZNF704 ZNF721 ZNF736 ZNF746 ZNF747 ZNF75A ZNF768 ZNF789 ZNF791 ZNF821 ZNF83 ZNF84 ZNF85 ZNF91 ZNFX1 ZSCAN18 ZSCAN2 ZSCAN30
Column: 41467_2025_67104_MOESM8_ESM.xlsx-Sheet1-DETFs

Genes (305): ABL1 ABL2 ACE ACTB ACVR1C ADCY2 ADCY5 ADORA1 ADORA2A ADORA2B ADORA3 ADRA1B ADRA1D ADRA2A ADRA2C ADRB1 ADRB2 AGTR1 AHR AKT1 APP AR ARF1 ATM AURKA AURKB AURKC AXL BAX BCL2 BCR BLK BRAF BRD4 CACNA1A CAMK1D CAMK2G CASP3 CCL2 CCNE1 CDC25A CDC25B CDC25C CDK1 CDK2 CDK4 CDK5 CDK6 CDK7 CDK8 CDK9 CHEK1 CHRM2 CHRM3 CHRM5 CHRNB2 CHUK CNR2 COX4I1 COX5A COX5B COX6B1 COX6C COX7B COX7C COX8A CSF1 CSF1R CSNK2A1 CYTH2 DDR1 DDR2 DNMT1 DNMT3A DNMT3B DPP4 DRD1 DRD2 DRD4 EGFR ELANE EP300 EPHA2 ERBB2 ERBB4 ESR1 ESR2 ESRRG F2 FGFR1 FGFR2 FGFR3 FGFR4 FKBP1A FLT1 FLT4 FOXM1 FRK FYN GGCX GNAS GPER1 GRIA1 GRIA2 GRIA3 GRIA4 GRIK1 GRIN3A GRM5 GSK3A GSK3B HDAC1 HDAC10 HDAC11 HDAC2 HDAC3 HDAC4 HDAC5 HDAC6 HDAC7 HDAC8 HDAC9 HRH1 HRH2 HSP90AA1 HSP90AB1 HSPA1A HTR1B HTR1D HTR1F HTR2A HTR2B HTR7 IGF1R IKBKB IL1B IL6 INSR ITGAL ITGB2 ITPR1 ITPR2 ITPR3 JAK1 JAK2 JAK3 JUN KAT2B KCNH2 KCNJ6 KCNQ3 KDM1A KDR KIT LCK LRAT LYN MAP2K1 MAP2K2 MAP2K7 MAP3K1 MAP3K2 MAP4K5 MAPK1 MAPK11 MAPK12 MAPK14 MAPK8 MDM2 MET MMP14 MMP2 MMP9 MRTFA MST1R MT-CO1 MT-CO2 MT-CO3 MTOR MYC NCOA2 NFATC1 NFE2L2 NR2C2 NR3C1 NR3C2 NTRK1 PDGFRA PDGFRB PDK1 PDPK1 PIK3CA PIK3CB PIK3CD PIK3R1 PKIA PKN2 PLK1 PLK2 PLK3 PLK4 POLR2A PPARA PPARD PPARG PRDX5 PRKACA PRKCA PRKCD PRKCE PRKCG PRKCI PRKCQ PRKCZ PRKDC PROC PROS1 PSMA1 PSMA2 PSMA3 PSMA4 PSMA5 PSMA6 PSMA7 PSMB1 PSMB10 PSMB2 PSMB3 PSMB4 PSMB5 PSMB6 PSMB7 PSMB8 PSMB9 PSMD1 PSMD2 PTGDR PTGER1 PTGER2 PTGER3 PTGER4 PTGFR PTGIR PTGS2 PTK2 PTK2B RAF1 RARA RARB RARG RBP1 RELA RET RIPK2 ROCK1 ROCK2 RORB RPL3 RPS6KB1 RRM1 RRM2 RXRA RXRB S100A4 SENP2 SGK1 SIRT1 SIRT2 SLC18A2 SLK SMO SRC STAT3 STAT5B STK10 STK24 STK4 TBXA2R TEK TGFBR1 TLR4 TNK2 TNKS TNKS2 TP53 TUBA1A TUBA1B TUBA1C TUBA4A TUBB TUBB1 TUBB2A TUBB2B TUBB4A TUBB4B TUBB6 TXK TYK2 TYRO3 USP1 USP7 VDR WASL WEE1 YES1
Column: 41467_2025_67104_MOESM9_ESM.xlsx-Sheet1-Protein

Paper: PMC12796243
